Paper: PMC12046007
Source: Rummagene, which extracts columns of genes from supplementary tables. Genes are given as human symbols even where the study used another organism, and not in the table's order.

Column: 42003_2025_8071_MOESM3_ESM.xlsx-Figure_5-Figure_5G
Genes (6): CCNB1, CDKN1A, HMGB2, LMNB1, MYC, NPM1
